Paper: PMC13617596
Gene lists read by software from the paper's tables and supplementary files (Rummagene). Names were converted to human gene symbols, whatever the organism studied; row order is not kept.

Column: v1.xml-TABLE_4-Unnamed_0
Genes (14): PTGS1 SEMA7A IGF2BP3 NOS2 ANLN CHST2 FAM177B ARMC12 POSTN CRIP1 SERPINB2 SLC7A5 GPT CLCA1
